Paper: PMC7672093
Gene lists read by software from the paper's tables and supplementary files (Rummagene). Names were converted to human gene symbols, whatever the organism studied; row order is not kept.

Column: 41467_2020_19362_MOESM1_ESM.xlsx-CNV_genes-del22q11_2
Caption: Supplementary Data 1
Genes (17): COMT, TSSK2, TBX1, RANBP1, SLC25A1, ZDHHC8, DGCR6, HIRA, GP1BB, DGCR8, MAPK1, TRMT2A, UFD1, PRODH, ARVCF, SNAP29, GSC2

Column: 41467_2020_19362_MOESM1_ESM.xlsx-CNV_genes-del11p13
Caption: Supplementary Data 1
Genes (44): PAX6, IFTAP, QSER1, ABTB2, ANO3, PRR5L, KCNA4, ELP4, MPPED2, CCDC73, IMMP1L, BBOX1, DNAJC24, EHF, FBXO3, TCP11L1, BDNF, DEPDC7, LDLRAD3, PAMR1, NAT10, LGR4, ELF5, CCDC34, LIN7C, FJX1, APIP, EIF3M, FSHB, TRIM44, COMMD9, RAG2, FIBIN, KIF18A, HIPK3, CAPRIN1, PRRG4, CD59, CSTF3, SLC1A2, PDHX, CD44, TRAF6, CAT
